Paper: PMC5689724
Source: Rummagene, which extracts columns of genes from supplementary tables. Genes are given as human symbols even where the study used another organism, and not in the table's order.

Column: oncotarget-08-86769-s003.xls-Supp_Table_3-Unnamed_1
Genes (54): ADAR CCL5 CEACAM1 CXCL10 CXCL11 CXCL8 DHX58 EIF2AK2 GBP1 HERC6 IFI27 IFI35 IFI44 IFIH1 IFIT1 IFIT2 IFNB1 IFNL1 IFNL2 IFNL3 IL1A IL1B IL1R1 IL6 IRAK2 IRF1 IRF9 ISG15 ISG20 MX1 MX2 MYD88 NFKBIA OAS1 OAS2 OAS3 OASL PLSCR1 PMAIP1 PML RIGI RSAD2 SAMHD1 SP100 STAT1 STAT2 TLR3 TNFAIP2 TNFSF10 TRAF1 TRIM22 TRIM5 USP18 ZC3HAV1

Column: oncotarget-08-86769-s002.xls-Supp_Table_2-Unnamed_1
Genes (51): CCL4 CCL5 CEACAM1 CXCL10 CXCL11 CXCL8 DHX58 EIF2AK2 GBP1 HERC6 IFI27 IFI35 IFI44 IFIH1 IFIT1 IFIT2 IFNB1 IFNL1 IFNL2 IL1A IL1B IL1R1 IL23A IL6 IRAK2 IRF1 IRF9 ISG15 ISG20 MX1 MX2 NFKBIA OAS1 OAS2 OAS3 PLSCR1 PMAIP1 PML RIGI RSAD2 SAMHD1 SP100 STAT1 STAT2 TLR3 TNFAIP2 TNFSF10 TRAF1 TRIM22 USP18 ZC3HAV1
